Gene lists read by software from the paper's tables and supplementary files (Rummagene). Names were converted to human gene symbols, whatever the organism studied; row order is not kept.

Genes (7): IL10 IL13 IL2 IL4 IL5 IL6 IL7
Column: 1756-0500-3-302.nxml--Biomarker
Caption: A subset of 11 cytokines (IL-1β, IL-2, IL-4, IL-5, IL-6, IL-7, IL-8, IL-10, IL-1**3**)  Spearman correlations between the regular and high-sensitivity assays a, NSHDS and clinical research study subjects combined (n = 54 samples)IL-1βIL-2IL-4IL-5IL-6IL-7IL-8IL-10IL-13TNFαIFNγ

Paper: PMC2997094
